Paper: PMC3767467
Gene lists read by software from the paper's tables and supplementary files (Rummagene). Names were converted to human gene symbols, whatever the organism studied; row order is not kept.

Column: v1.xml-Table_1-Gene
Genes (14): ANKZF1, CD48, DIO1, EFHC1, FGFRL1, JAK2, NDOR1, PRCC, PTK2B, STAT1, TDP1, USF1, ZNF513, ZNF703
